Paper: PMC3163774
Gene lists read by software from the paper's tables and supplementary files (Rummagene). Names were converted to human gene symbols, whatever the organism studied; row order is not kept.

Column: v1.xml-Table_1-Gene
Genes (5): CCR7, CCL21, CCL19, GAPDH, AMACR
